Paper: PMC6018499
Source: Rummagene, which extracts columns of genes from supplementary tables. Genes are given as human symbols even where the study used another organism, and not in the table's order.

Column: 41598_2018_27719_MOESM4_ESM.xlsx-Final_result_of_prediction-Database_1_GSE14897
Caption: (fold-change ≤−2) from two independent profiling studies were identified (Supplementary Fig. S4B and Table **S3**)  Table S3
Genes (123): ABHD17B, ACTN3, ADA2, ADAM23, ADAT2, ADCY1, ADCYAP1R1, AK5, ALDOA, ASTN1, ATP1A2, ATP8A2, ATP8B3, B3GAT1, BCAP29, BCL2L11, BCL7A, CACNA1A, CADM2, CALN1, CCDC181, CDH6, CELF5, CHRNA3, CNTN1, CR2, CTCFL, DAZL, DCX, DIDO1, DLG3, DLGAP1, DNAJB5, DPPA4, DPYSL5, EIF1AX, EYA3, FLT1, FOSB, FUT9, GARIN1B, GKAP1, GLI2, GNAS, GNL3, GPC2, GSTO2, HCK, HESX1, HHEX, HS3ST5, HTR2C, HTR3A, INA, JMJD1C, KCNG3, KCNQ2, KIF1A, KIF21B, KLF11, LARGE2, LATS1, LDHC, LFNG, LIG3, LINGO1, MED14, MGAT4C, MMP24, MTCL3, NAV3, NBEA, NELL2, NOS1, NPTX1, NR4A2, NR6A1, NRXN1, NUP210, ODAD2, PAK1, PAK3, PCNX2, PHF21B, PIAS2, PIWIL2, PPP1R1B, PPP2R2B, PRKCB, PRRG3, PSIP1, PTPRN2, PURG, RASEF, RET, RHBDL3, RIMKLA, RORA, SCG5, SF1, SH2D3C, SLC16A14, SLC24A2, SLC6A8, SNRPN, SOX13, SPATC1L, SYT6, TCERG1, TCF15, THAP9, TMEM131L, TNFRSF11A, TP53, TRIM54, USP2, VIPR2, WIPF3, ZMYND8, ZNF134, ZNF280C, ZNF367, ZNF483

Column: 41598_2018_27719_MOESM4_ESM.xlsx-Decreased_gene_in_two_databases-Gene_Symbol
Caption: (fold-change ≤−2) from two independent profiling studies were identified (Supplementary Fig. S4B and Table **S3**)  Table S3
Genes (133): ABHD17B, ACTN3, ADA2, ADAM23, ADAT2, ADCY1, ADCYAP1R1, AK5, ALDOA, ARC, ASTN1, ATP1A2, ATP1A3, ATP8A2, ATP8B3, B3GAT1, BCAP29, BCL2L11, BCL7A, CACNA1A, CADM2, CALN1, CCDC181, CDH6, CELF5, CHRNA3, CNTN1, CR2, CTCFL, DAZL, DCX, DIDO1, DLG3, DLGAP1, DNAJB5, DPPA4, DPYSL5, EFNA3, EGR4, EIF1AX, EYA3, FLT1, FOSB, FUT9, GARIN1B, GKAP1, GLI2, GNAS, GNL3, GPC2, GSTO2, H3C11, HCK, HESX1, HHEX, HS3ST5, HTR1D, HTR2C, HTR3A, IGFBP2, INA, JMJD1C, KCNG3, KCNQ2, KIF1A, KIF21B, KLF11, LARGE2, LATS1, LDHC, LFNG, LIG3, LINGO1, MED14, MGAT4C, MMP24, MTCL3, NALF2, NAV3, NBEA, NELL2, NOS1, NPTX1, NR4A2, NR6A1, NRARP, NRXN1, NUP210, ODAD2, PAK1, PAK3, PCNX2, PHF21B, PIAS2, PIWIL2, PPP1R1B, PPP2R2B, PRKCB, PRRG3, PSIP1, PTPRN2, PURG, RASEF, RET, RHBDL3, RIMKLA, RORA, SCG5, SF1, SH2D3C, SLC16A14, SLC24A2, SLC6A8, SNRPN, SOX13, SPATC1L, SYT6, TCERG1, TCF15, THAP9, TMEM131L, TNFRSF11A, TNNC2, TP53, TRIM54, USP2, VIPR2, WIPF3, ZMYND8, ZNF134, ZNF280C, ZNF367, ZNF483
